Paper: PMC12335572
Gene lists read by software from the paper's tables and supplementary files (Rummagene). Names were converted to human gene symbols, whatever the organism studied; row order is not kept.

Column: 41598_2025_13901_MOESM1_ESM.pdf-0-Subject
Genes (10): RPS13, RPS5, RPS15, RPS19, PSMD1, RPS17, RPS21, RPS18, RPS20, RPS16
